Paper: PMC11699241
Gene lists read by software from the paper's tables and supplementary files (Rummagene). Names were converted to human gene symbols, whatever the organism studied; row order is not kept.

Column: mmc1.docx-1-Gene_Names
Genes (24): PNPLA2, SLC2A5, SLC5A1, ULK1, TFE3, SLC27A4, CREB1, SLC7A2, SLC7A1, SLC7A6, SLC7A5, MTOR, SLC1A1, SLC7A9, ATG5, FOXO1, ATG14, SLC6A19, FASN, TFEB, SLC7A7, SLC15A1, CD36, SLC2A2
